Paper: PMC8941990
Gene lists read by software from the paper's tables and supplementary files (Rummagene). Names were converted to human gene symbols, whatever the organism studied; row order is not kept.

Column: v1.xml-Table_1-Protein
Genes (9): RFXANK NFYC CREB1 RFXAP CIITA NFYB NLRC5 NFYA RFX5
